Paper: PMC11098008
Source: Rummagene, which extracts columns of genes from supplementary tables. Genes are given as human symbols even where the study used another organism, and not in the table's order.

Column: ehp14108.s001.acco.pdf-0-Gene
Genes (11): ABCB1, ALDH2, APEX1, CYP2D6, GSTP1, HLA-DRA, MANBA, NFE2L2, NOS1, PON1, PPARGC1A
